Paper: PMC10977978
Source: Rummagene, which extracts columns of genes from supplementary tables. Genes are given as human symbols even where the study used another organism, and not in the table's order.

Column: jci-134-176454-s204.xlsx-HER2_HETnopCR_vs_pCR-Gene
Genes (188): AARD ABCC11 ABCC3 ABI3 ACSF2 ADAM12 ADAM18 ADAM2 ADGRA2 ADRB3 AEBP1 ALDH3B2 APOD ARHGAP39 ARHGEF35 ARL5C ARRDC1 ASH2L ATP5MC1 B4GALNT2 BAG4 BOP1 BRF2 C9orf152 CACNB1 CALCOCO2 CALD1 CASC3 CCDC152 CCDC74A CCDC80 CDC42EP4 CDH11 CDK12 CEACAM6 CELSR2 CHAD CLEC3A CNOT12 COL12A1 COL1A1 COL1A2 COL3A1 COL6A3 CRABP1 CREB3 CREB3L1 CSF3 CWC25 CYP4Z1 DDHD2 DHCR24 DMKN DNAH11 DSG3 DUSP26 DUSP4 EGR1 EIF4EBP1 ERBB2 ERLIN2 FADS2 FBXL20 FLNB FN1 FOXA1 GABRP GASK1A GLYATL2 GOLGA6L2 GOLGA6L22 GOLGA6L6 GOLGA8B GOLM1 GPR26 GRB7 GSDMA GSDMB GSE1 HID1 HMGN5 HOXB13 HOXB2 HOXB3 HOXB5 HOXB6 IER3 IGFBP5 IKZF3 INSYN2A ITGA3 ITGB6 KCNG1 KCNMB2 KRT14 KRT17 KRT23 KRT5 KRTAP4-16 LASP1 LASP1NB LCE1A LETM2 LRRC3C LRRC59 LSM1 LUC7L3 LUM MAB21L4 MAGI1 MED1 MED24 MGST1 MIEN1 MMP2 MSL1 MUC6 MUCL1 MXRA5 MYBL1 MYC NACA2 NEUROD2 NFIA NHERF1 NR1D1 NRBP2 NSD3 NUFIP2 OR4Q3 ORMDL3 PCGF2 PGAP3 PHF12 PIP PIP4K2B PLPBP PLPP5 PLXDC1 PNMT POSTN PPP1R1B PRAC1 PRODH PRRX1 PSMD3 RAB11FIP1 RAD21 RAPGEFL1 RBFOX3 RPL19 S100A16 SCGB2A2 SCRIB SEMA4B SERHL2 SERPING1 SFRP2 SFRP4 SNF8 SOX10 SPDEF SRCIN1 STAR STARD3 TAOK1 TC2N TCAP TCEAL2 TCF24 TFAP2B TFF3 THBS2 THRA TKT TM4SF1 TM4SF18 TNC TONSL TOX3 TPM4 TRAF4 TTLL6 VCAN WIPF2 ZNF652 ZNF703 ZPBP2

Column: jci-134-176454-s204.xlsx-HER2_NonHETnopCR_vs_pCR-Gene
Genes (224): ACTB ACTG1 AEBP1 AHNAK ANKRD30A ARF1 ARHGDIA ARHGDIB ATF4 ATN1 B2M BEST1 BGN BTG1 C1QB C3 CALR CAP1 CAPS CCDC152 CCDC6 CCNI CD24 CD44 CD74 CDC37 CFL1 CNN3 COL12A1 COL1A1 COL1A2 COL3A1 CSDE1 CST3 CTSB CTSD CYP4Z1 DDX17 DGCR6 EEF1A1 EEF1B2 EEF2 EGR1 EIF4EBP2 EIF4G2 ERBB2 FAM90A24 FAU FLNA FN1 FTH1 FTL GAPDH GLRX5 GNG5 GOLGA8A GOLPH3 GPS2 H1-4 H2AC13 H2AC14 H3-3B H4C5 HDLBP HLA-A HLA-B HLA-C HLA-DPA1 HLA-DPB1 HLA-DQA1 HLA-DQB1 HLA-DRA HLA-DRB1 HLA-DRB5 HLA-E HNRNPA2B1 HNRNPF HNRNPU HOXB3 HSP90AB1 HSPA8 IER3 IFITM3 IGF2 IGFBP2 IGFBP5 IGFBP7 IQGAP1 IRF2BP2 JCHAIN JUN JUND KRT40 KRT7 LOC102723407 LRP1 LUM MCL1 MDK METRNL MGP MMP2 MUCL1 MXRA5 MYH9 MYL9 NFIA NUMA1 OAZ1 OGT P4HB PABPC1 PFN1 PNRC1 POSTN PPDPF PPP1R14B PRODH PRRC2C PSAP PTMA PTPRF RACK1 RNASE1 RPL10 RPL10A RPL11 RPL12 RPL13 RPL13A RPL14 RPL15 RPL18 RPL18A RPL19 RPL23 RPL23A RPL24 RPL26 RPL27 RPL27A RPL28 RPL29 RPL3 RPL31 RPL32 RPL34 RPL35 RPL36 RPL37 RPL37A RPL38 RPL4 RPL41 RPL5 RPL6 RPL7 RPL7A RPL8 RPLP0 RPLP1 RPLP2 RPS11 RPS12 RPS13 RPS14 RPS15 RPS15A RPS16 RPS18 RPS2 RPS20 RPS25 RPS27 RPS3A RPS4X RPS5 RPS6 RPS8 RPS9 RPSA S100A11 S100A9 SCGB2A2 SDC1 SELENOP SERPING1 SF1 SFPQ SFRP2 SFRP4 SH3BGRL3 SNRNP70 SON SPARC SRRM2 SRSF11 TAGLN TAPBP THBS2 TIMP2 TMED2 TMEM123 TMSB10 TMSB4X TNC TPM4 TPT1 TRIM64 TUBA1B TUBB TXNDC5 TXNIP UBA52 UBB UBC VCAN VIM WIPF2 XBP1 YBX1 ZFP36L1 ZFP36L2 ZNF207

Column: jci-134-176454-s206.xlsx-Fig_1G-Unnamed_0
Genes (86): ABL1 ABL2 AKT1 AKT2 AKT3 ARAF AREG BAD BRAF BTC CAMK2A CAMK2B CAMK2D CAMK2G CBL CBLB CBLC CDKN1A CDKN1B CRK CRKL EGF EGFR EIF4EBP1 ELK1 ERBB2 ERBB3 ERBB4 EREG GAB1 GRB2 GSK3B HBEGF HRAS JUN KRAS MAP2K1 MAP2K2 MAP2K4 MAP2K7 MAPK1 MAPK10 MAPK3 MAPK8 MAPK9 MTOR MYC NCK1 NCK2 NRAS NRG1 NRG2 NRG3 NRG4 PAK1 PAK2 PAK3 PAK4 PAK6 PIK3CA PIK3CB PIK3CD PIK3CG PIK3R1 PIK3R2 PIK3R3 PIK3R5 PLCG1 PLCG2 PRKCA PRKCB PRKCG PTK2 RAF1 RPS6KB1 RPS6KB2 SHC1 SHC2 SHC3 SHC4 SOS1 SOS2 SRC STAT5A STAT5B TGFA

Column: jci-134-176454-s206.xlsx-Fig_1I-Unnamed_0
Genes (50): ACTR3B ANLN BAG1 BCL2 BIRC5 BLVRA CCNB1 CCNE1 CDC20 CDC6 CDH3 CENPF CEP55 CXXC5 EGFR ERBB2 ESR1 EXO1 FGFR4 FOXA1 FOXC1 GPR160 GRB7 KIF2C KRT14 KRT17 KRT5 MAPT MDM2 MELK MIA MKI67 MLPH MMP11 MYBL2 MYC NAT1 NDC80 NUF2 ORC6 PGR PHGDH PTTG1 RRM2 SFRP1 SLC39A6 TMEM45B TYMS UBE2C UBE2T

Column: jci-134-176454-s206.xlsx-Fig_3C-Unnamed_0; jci-134-176454-s206.xlsx-Fig_4C-Unnamed_0
Genes (34): BTLA BTN2A1 CD160 CD209 CD226 CD27 CD274 CD28 CD40 CD40LG CD47 CD70 CD80 CD86 CD96 CTLA4 HAVCR2 ICOS ICOSLG LGALS9 PDCD1 PDCD1LG2 PVR SIRPA TIGIT TNFRSF14 TNFRSF18 TNFRSF4 TNFRSF9 TNFSF14 TNFSF18 TNFSF4 TNFSF9 VSIR

Column: jci-134-176454-s206.xlsx-Fig_3F-Unnamed_0; jci-134-176454-s206.xlsx-Fig_4D-Unnamed_0
Genes (33): ARG1 CD14 CD163 CD27 CD34 CD4 CD40 CD40LG CD44 CD68 CD80 CD86 CD8A CEACAM8 CTLA4 FAP FOXP3 GAPDH GZMB ICOS IDO1 IL7R LAG3 NCAM1 PTEN PTPRC S100B SMN1 STING1 TGFB1 TNFRSF18 TNFRSF9 VSIR
